Source: Rummagene, which extracts columns of genes from supplementary tables. Genes are given as human symbols even where the study used another organism, and not in the table's order.

Genes (24): CCL19, CCL2, CCL20, CCL21, CCR2, CCR6, CCR7, CXCL10, CXCL12, CXCL9, CXCR3, CXCR4, EGF, ICAM1, IL10, IL13, IL17A, IL2, IL4, IL6, IL6R, MMP13, MMP3, MMP9
Column: opth-14-4187.nxml--Molecule
Caption: cells and eventually results in a vicious cycle of inflammation that does not resolve (**Table 1**)  Molecules Involved in the Inflammatory Response of Dry Eye DiseaseCCL2CCL3/MIP1αCCL5/RANTESCCL19CCL20CCL21CCR2CCR6CCR7CX3CL1/fractalineCXCL9CXCL10CXCL12CXCR3CXCR4EGFICAM-1IFN-γIL-1αIL-1βIL-1RaIL-2IL-4IL-6IL-8/CXCL8IL-10IL-12IL-13IL-17IL-23MMP-1MMP-3MMP-9MMP-13NFκBTGF-β2TNF-αVCAM-1

Paper: PMC7719434
